Paper: PMC12711199 (part 2 of 5)
Source: Rummagene, which extracts columns of genes from supplementary tables. Genes are given as human symbols even where the study used another organism, and not in the table's order.

Column: elife-101619-supp1.xlsx-Table_B-Unnamed_5
Genes (2045): ABCA5 ABCC3 ABCC8 ABCD1 ABHD14A ABHD15 ABI3 ABLIM3 ABRACL ACAA2 ACACB ACAD10 ACADS ACADSB ACCS ACOT9 ACSL1 ACTL6A ACTL6B ACTMAP ACTN1 ACTN4 ACTR3 ADA2 ADAM12 ADAM15 ADAM33 ADAM9 ADAMDEC1 ADAMTS20 ADAMTSL4 ADCY3 ADGRE2 ADGRE5 ADPGK ADPRH ADPRS ADRM1 ADSS2 AEBP1 AFF1 AGA AGTRAP AK2 AKIRIN1 AKNAD1 AKR1C3 AKT2 ALAS1 ALDH2 ALDH3B1 ALDH5A1 ALDOC ALG1 ALG14 ALG6 ALOX5AP AMER3 AMIGO2 ANG ANGPT2 ANGPTL2 ANGPTL6 ANKRD16 ANKRD35 ANKRD53 ANXA1 ANXA2 ANXA5 AOPEP AP1M1 AP2S1 AP4B1 AP5S1 AP5Z1 APOBEC3C APOBEC3G APOBR APOC2 APOL4 APOL6 AQP1 AQP5 ARAP3 ARHGAP11A ARHGAP15 ARHGAP18 ARHGAP25 ARHGAP27 ARHGAP9 ARHGEF1 ARHGEF10 ARID5A ARL3 ARL4C ARMC10 ARMC2 ARMC9 ARMCX2 ARPC4 ARPC5 ARPP21 ARSK ARSL ARTN ASB13 ASCL2 ASF1B ASIC1 ASL ASPM ATAD3A ATF5 ATG4C ATOH8 ATP1A1 ATP2A3 ATP6V0B ATP6V1F ATP6V1G2 ATRAID ATXN2 AURKA AURKB AXL AZU1 B3GALNT2 B3GNT5 B3GNT7 B3GNT9 BACE2 BAK1 BARD1 BATF BATF2 BAX BBS12 BCAP31 BCAS2 BCAT1 BCL10 BCL2L1 BCL2L12 BCL7C BCO1 BCORL1 BCR BEST4 BEX3 BEX4 BGN BICD1 BID BIN3 BIRC5 BLOC1S3 BMAL1 BMAL2 BMP1 BMP2 BOLA3 BORA BRCA1 BRINP1 BST1 BTBD19 BTG3 BTK BTN2A2 BUB1 BUB1B BUD31 C10orf105 C14orf132 C19orf44 C1R C1RL C1S C1orf162 C1orf174 C5orf34 C6orf15 C8orf76 C8orf88 C9orf40 CA13 CA2 CA3 CACNA2D2 CACNG2 CALCRL CALML4 CALN1 CALU CAMKMT CAMLG CAMSAP3 CAPG CAPN1 CAPN5 CAPNS1 CAPZA1 CARD16 CARD19 CARD8 CARHSP1 CARM1 CASP1 CASP10 CASP2 CASP3 CASP4 CASP6 CASP7 CASP8 CAST CAV1 CAVIN1 CBFA2T2 CBFB CBLN1 CBLN3 CBR1 CBR3 CC2D1B CCDC102A CCDC137 CCDC152 CCDC18 CCDC24 CCDC40 CCDC8 CCDC81 CCDC89 CCDC9 CCHCR1 CCN4 CCNA2 CCNB1 CCNB2 CCNJL CCNYL1 CCR5 CCSER2 CD101 CD109 CD151 CD180 CD248 CD2AP CD300LF CD302 CD58 CD69 CD7 CD74 CDC20 CDC25B CDC25C CDC42 CDC45 CDC6 CDCA2 CDCA8 CDH10 CDH18 CDHR1 CDK1 CDK11B CDK2 CDKN2C CDKN3 CDR2 CEBPD CEBPG CELSR1 CEMIP2 CENPA CENPE CENPF CENPH CENPK CENPL CENPN CENPO CENPS CENPU CEP104 CEP112 CEP135 CEP152 CEP55 CEP85 CEP89 CEPT1 CERS2 CFAP144 CFAP298 CFAP45 CFB CFH CFLAR CGAS CGNL1 CGREF1 CHAF1B CHEK1 CHEK2 CHGB CHI3L1 CHI3L2 CHPF2 CHRAC1 CHRNA1 CHRNA9 CHST6 CIAO2A CIITA CIMAP3 CIP2A CISH CKAP2L CKLF CKMT1A CKS2 CLCC1 CLCF1 CLEC18B CLEC5A CLEC7A CLIC1 CLIC3 CLIC4 CLP1 CLSPN CLU CMTM3 CMTM6 CMYA5 CNIH4 CNN3 CNNM2 CNOT11 CNOT12 CNOT3 CNPY4 CNRIP1 CNTRL COL1A2 COL27A1 COL4A1 COL4A2 COL5A2 COL6A1 COL6A2 COL8A1 COLGALT1 COQ8B COTL1 CP CPD CPEB2 CPEB3 CPPED1 CPQ CPSF4 CPTP CREB3L2 CREB5 CRLF1 CRLF3 CROT CRTAC1 CRY2 CRYBG1 CRYL1 CRYZ CSDC2 CSF3R CSMD3 CSNK1G1 CSNK1G2 CSTB CTBS CTDSP2 CTF1 CTNNA1 CUBN CUEDC2 CUL1 CUL7 CUX2 CXCL11 CYBA CYBRD1 CYP17A1 CYP27A1 CYP27B1 CYP2S1 CYP4F11 CYTIP DACH2 DAGLB DBF4 DBNDD1 DCAF15 DCBLD2 DCHS1 DCP2 DCTD DDOST DDX60 DDX60L DEAF1 DEDD2 DENND10 DENND1C DENND2D DENND3 DENR DEPDC1 DEPDC1B DEPP1 DESI1 DGCR2 DGCR6 DGKK DHDDS DHRSX DHX34 DHX58 DIAPH1 DIAPH3 DIRAS3 DLC1 DLGAP1 DLGAP5 DLL3 DMRTA2 DNAAF5 DNAH9 DNAI4 DNAJB1 DNAJC10 DNAJC12 DNAJC2 DNAJC21 DNAJC22 DNAJC8 DNALI1 DNASE1L1 DNM3 DNMT3A DNPEP DOK3 DONSON DPEP1 DPH2 DPP9 DPY19L1 DPYD DR1 DRAXIN DRC12 DRC4 DSCAML1 DSN1 DTX2 DTX3L DTYMK DUSP10 DUSP26 DUSP5 DYNC2I2 DYNLT3 DYRK3 DZIP1L E2F2 E2F7 E2F8 EBNA1BP2 ECE1 ECHDC2 ECM2 ECT2 EDEM1 EDEM2 EED EEF1AKMT2 EEF1AKMT3 EEF1B2 EEPD1 EFEMP2 EFNA4 EFNB1 EFNB2 EGLN2 EHD2 EIF2AK4 EIF3F EIF3I EIF3L ELF4 ELFN2 ELK1 ELK3 ELMOD2 ELN EMILIN1 EMILIN2 EMILIN3 EMP3 EN1 ENOX2 ENY2 EOGT EOLA1 EPB41L4A EPHA2 EPHB1 EPHB2 EPHB4 EPS8 EPSTI1 ERCC1 ERF ERI1 ERMAP ERP29 ERP44 ESPL1 ESYT1 ETV6 ETV7 EVA1B EVA1C EVI2B EXO1 EXTL2 EYA3 F11R F3 FAAP20 FAAP24 FABP5 FADD FAH FAM110B FAM110C FAM111A FAM111B FAM114A1 FAM120AOS FAM133A FAM13C FAM161A FAM171A1 FAM181A FAM20C FAM221A FAM222A FAM234A FAM3C FAM91A1 FANCA FANCC FANCD2 FBLL1 FBLN5 FBLN7 FBP1 FBXL7 FBXO17 FBXO32 FBXO4 FBXO6 FBXW9 FCGR2A FCGR2C FCGR3A FCHSD1 FCHSD2 FEM1C FES FGFRL1 FGGY FGL2 FHDC1 FHL3 FHOD1 FIMP1 FKBP10 FKBP1A FKRP FLII FLNA FLNC FLRT1 FNBP1L FNDC3B FOSL1 FOXJ1 FOXM1 FPGT FRA10AC1 FREM2 FRMD4B FRMD8 FRMPD1 FRRS1L FSD1 FSTL1 FSTL5 FUCA1 FUCA2 FUT4 FUT9 FXYD2 FXYD6 FYCO1 FZD1 FZD2 FZD5 FZD6 G6PD GAB3 GABRA3 GABRB3 GABRD GADD45A GAL3ST4 GALM GALNS GALNT13 GALNT14 GALNT18 GALNT2 GALNT3 GALNT7 GAS1 GAS2L3 GATAD1 GBP1 GBP5 GCA GCFC2 GCH1 GCLM GDAP1L1 GDF10 GDF15 GDPD1 GDPD2 GEM GFRA1 GGACT GGCX GGH GGTA1 GHITM GIMAP2 GINS1 GINS4 GJC1 GLA GLB1 GLB1L GLI2 GLI3 GLMP GLP1R GLRX GLRX2 GLUD1 GLUD2 GMFG GNAI3 GNAL GNB2 GNG12 GNG5 GNL2 GNLY GNS GOLGA6L2 GPBP1L1 GPM6A GPNMB GPR156 GPR158 GPR173 GPR183 GPR27 GPR37 GPR4 GPR61 GPR65 GPR82 GPRC5A GPSM3 GPX1 GPX7 GPX8 GRB14 GRIA2 GRIA4 GRID1 GRIK4 GRIN3A GRK3 GRN GRWD1 GSAP GSDMD GSTK1 GSX2 GTF2E2 GTSE1 GUSB GXYLT1 GYS1 H1-2 H2AC11 H2AC20 H2AC6 H2AC8 H2AX H2BC11 H2BC12 H2BC21 H2BC4 H2BC5 H3C10 H4C8 H4C9 HACD4 HAMP HAPLN3 HAUS5 HCLS1 HDAC1 HDAC3 HDAC4 HDAC7 HDDC2 HEBP2 HECTD3 HELB HELZ2 HERC5 HERC6 HESX1 HEXB HFE HGF HJURP HK2 HLA-C HLA-DMA HLA-DMB HLA-DOA HLA-DOB HLA-DPA1 HLA-DPB1 HLA-DQA2 HLA-DQB1 HLA-DQB2 HLA-DRA HLA-F HM13 HMGB2 HMGN2 HMGN5 HMMR HOXA10 HOXA2 HOXA4 HOXA5 HOXA7 HOXB3 HOXC10 HOXC4 HOXD10 HOXD13 HOXD4 HOXD9 HPD HPS1 HPS3 HPSE2 HS2ST1 HS3ST3B1 HS6ST1 HSD3B7 HSF2BP HSPA6 HSPB1 HSPB6 HSPB7 HSPBAP1 HSPG2 HTR2C HTRA3 HUS1 HYCC1 ICMT IDI1 IER5 IFFO1 IFI16 IFI35 IFI44 IFI6 IFIH1 IFITM10 IFITM3 IFNGR2 IFNLR1 IFRD1 IFT122 IFT22 IFT25 IFT56 IFT57 IFT80 IGF2BP2 IGFBP2 IGFBP3 IGFBP5 IGFLR1 IKBKB IL10RB IL13RA1 IL13RA2 IL17RC IL18 IL4I1 IL9 IMPA2 IMPDH2 INA INAFM2 INPP5D INSM2 INSYN1 IQCC IQCH IQGAP1 IQGAP2 IQGAP3 IRAK2 IRAK4 IRF1 IRF7 IRX5 ISG15 ISG20 ITGA1 ITGA2 ITGA5 ITGA7 ITGAL ITGB3BP ITGB4 ITPA ITPKC ITPRID2 ITPRIPL1 JPH3 JPH4 JPT2 KANK2 KANSL1L KANSL3 KATNAL2 KCNE3 KCNIP2 KCNIP3 KCNJ11 KCNK3 KCNN4 KCTD14 KCTD9 KDELR1 KDELR3 KHDRBS2 KHNYN KIAA0040 KIAA0319L KIF13A KIF14 KIF16B KIF18A KIF20A KIF23 KIF2C KIF4A KIF9 KIFC1 KLF10 KLF16 KLHL21 KLHL25 KLHL26 KLHL4 KLRC2 KLRC3 KMT5A KNL1 KNTC1 KPNA2 KTI12 KYAT1 LAMA2 LAMB2 LAMC1 LAMP1 LAMTOR2 LAMTOR5 LAP3 LAPTM4A LASP1NB LAT2 LATS2 LCTL LDHB LEF1 LGALS1 LGALS3 LGALS3BP LGALS8 LGALS9 LGR6 LHFPL2 LIG1 LILRA2 LIMK1 LLGL2 LMAN1 LMAN2 LMCD1 LMNA LMNB2 LMO2 LMO4 LMO7 LOXL2 LOXL3 LOXL4 LPAR6 LPIN3 LPP LRIT2 LRPAP1 LRR1 LRRC2 LRRC20 LRRC41 LRRC42 LRRC46 LRRC66 LRRC75A LRRC8A LRRFIP1 LRRK2 LRRN4CL LRRTM3 LRRTM4 LRWD1 LSM10 LSM14A LSM4 LSP1 LTBP1 LTBR LTF LURAP1 LUZP2 LY75 LYN LYPD6 LYPLA1 LYVE1 MACROH2A2 MAD2L1 MAFK MAGEH1 MAGOH MALSU1 MAN2A1 MAN2B1 MANEA MAOB MAP1LC3C MAP2K3 MAP3K1 MAP3K2 MAP3K20 MAP3K6 MAP3K7CL MAP4K1 MAP7D3 MAPK4 MAPKAPK2 MARCHF4 MARCKS MAST2 MB21D2 MBD2 MBD4 MBNL3 MBOAT7 MCAM MCFD2 MCM3 MCM5 MCM8 MCUB MDM2 MED8 MEIS1 MELK MEN1 MFAP2 MFAP4 MFNG MGAT1 MGAT4A MGAT4B MGAT4C MGME1 MGP MGST2 MICALL2 MICB MICU1 MIPEP MIS18BP1 MKNK2 MKX MLKL MLX MMEL1 MMP14 MMS22L MNS1 MOB1A MOB3A MOB3C MORC4 MORN1 MORN3 MORN4 MOV10 MR1 MRC2 MRGBP MRM2 MRPL20 MRPL32 MRPL37 MRPL43 MRPS12 MRPS15 MSI1 MSL3 MSN MSR1 MSX1 MT-CO1 MTBP MTERF3 MTFR1 MTHFS MTMR11 MTRR MUC1 MUL1 MUTYH MX1 MX2 MXRA7 MXRA8 MYBL1 MYBPH MYBPHL MYCBP MYD88 MYDGF MYH9 MYL12A MYO1C MYO1F MYO7A MYO9B MYOD1 MYOF MYOZ2 MYZAP NAA20 NAALADL1 NAB2 NADK NAGA NALCN NAMPT NAPA NBEAL2 NCAPD2 NCAPG NCAPG2 NCAPH NCF1 NCOR2 NDC1 NDC80 NDE1 NDOR1 NDRG2 NDST4 NDUFAF7 NDUFS5 NECAP2 NEDD1 NEIL3 NEK2 NEK6 NEK8 NEMP1 NET1 NEXN NFAM1 NFATC1 NFE2L2 NFE2L3 NFIC NFKBIZ NFYC NHSL3 NIBAN1 NIPSNAP3A NKG7 NKX2-5 NLRC5 NME2 NMI NMNAT2 NMRAL1 NNMT NOD1 NOG NPAS2 NPC2 NPEPL1 NPL NPNT NR2E1 NR2F2 NRBP1 NRDC NRSN1 NSG2 NSUN4 NTAN1 NTM NTN4 NTNG1 NTNG2 NUAK2 NUCB1 NUDT19 NUF2 NUMBL NUP107 NUP85 NUSAP1 NXT1 OAS1 OAS2 OAS3 OASL OAT OAZ1 OCIAD2 ODF2 ODF2L OLFML3 OMA1 OPLAH OPN3 ORAI1 ORC1 OSBPL10 OSMR OSTC OTOS OTUD4 OTULIN OTX1 OXTR P2RY8 P3H1 P3H2 P4HB PABIR2 PABPC1L PABPC4 PAFAH2 PAICS PAK4 PAK5 PALMD PANK2 PAPPA2 PAQR7 PARP10 PARP12 PARP14 PARP9 PARPBP PARVG PASK PBK PBX3 PCDH15 PCED1B PCLAF PCNA PCOLCE PDAP1 PDCD1LG2 PDCD6IP PDGFA PDIA4 PDIA5 PDK3 PDLIM4 PDLIM7 PDPN PDZD4 PDZD8 PEA15 PEAK3 PECAM1 PEF1 PEPD PFN1 PGAP6 PGM1 PHACTR4 PHC2 PHETA2 PHEX PHF11 PHF13 PHKA2 PHTF1 PHYHIPL PHYKPL PI4K2B PICALM PICK1 PID1 PIGA PIGK PIGN PIGT PIM1 PIMREG PINLYP PIWIL4 PKD2 PKIB PKMYT1 PKN2 PKN3 PLA2G2A PLA2G5 PLAC8 PLAT PLAU PLAUR PLB1 PLBD1 PLCE1 PLCG1 PLEK2 PLEKHA2 PLEKHA4 PLEKHG1 PLEKHO1 PLEKHO2 PLIN2 PLK3 PLK4 PLK5 PLOD1 PLOD2 PLOD3 PLP2 PLPPR3 PLS3 PLSCR1 PLXNA3 PLXNB2 PMP22 PNKP PNRC2 POC1A PODNL1 PODXL2 POGLUT3 POLD1 POLM POLR1F POLR2L POLR3H POMGNT1 PON1 POP4 POR POU6F1 PPAT PPCS PPIC PPIE PPIF PPIH PPM1L PPM1M PPP1CA PPP1CB PPP1R15A PPP1R3B PPP2R5A PPP4C PPP4R4 PRAM1 PRC1 PRDX1 PRDX6 PREX1 PRICKLE3 PRKAA1 PRKACA PRKD2 PRKG2 PRLHR PRMT6 PROCR PROSER3 PRPF38B PRPS2 PRPSAP2 PRR11 PRSS35 PRSS36 PRUNE1 PRXL2C PSD4 PSMA5 PSMA7 PSMB2 PSMB9 PSMC2 PSMC4 PSMD5 PSMD8 PSMD9 PSRC1 PSTK PSTPIP1 PTAR1 PTBP1 PTBP3 PTCRA PTGFRN PTGR1 PTGS1 PTMA PTP4A2 PTPDC1 PTPN13 PTPN14 PTPN18 PTPN2 PTPN7 PTPN9 PTPRT PTTG1 PUS10 PUSL1 PYCARD PYGL RAB27A RAB32 RAB33B RAB34 RAB36 RAB38 RAB3D RAB42 RAB6B RAB8A RABEP2 RAC2 RAD18 RAD54B RAD54L RADIL RAI14 RALB RALBP1 RALGAPA2 RALY RAP1A RAP2A RAP2B RASGEF1C RASL10A RASSF1 RASSF8 RBL1 RBM24 RBM42 RBM43 RBMS1 RBP1 RBPMS RCAN1 RCAN3 RCC1L RCC2 RCOR2 RDH10 RDH5 RDX REEP4 REL RELL1 RER1 REST RETSAT REXO2 RFC2 RFFL RFT1 RFX1 RGMB RGR RGS11 RGS16 RGS19 RGS3 RHBDF1 RHEBL1 RHOC RHOQ RHPN2 RILPL2 RIN1 RINL RIOK3 RIPK1 RIPK3 RIPPLY2 RNASE2 RNASEH2A RNASET2 RND2 RNF10 RNF122 RNF135 RNF150 RNF19B RNFT1 RNPEP ROR1 RPA3 RPAP2 RPAP3 RPF1 RPGR RPL3 RPL4 RPRM RPS12 RPS13 RPS24 RPS25 RPS6KA1 RPS6KA3 RRM2 RSPH4A RSPH9 RTCA RTN3 RTP5 RUBCNL RUNX1 RUNX1T1 RUNX3 RYR3 S100A11 S100A13 S100A16 S100A2 S100A3 S100A4 S100PBP S1PR3 SACK1D SACM1L SAMD4B SAMD9 SAMD9L SATB2 SBNO2 SCAMP4 SCD SCG3 SCMH1 SCP2 SCPEP1 SCRT1 SDC1 SDF4 SDHAF3 SEC22B SEC24D SEC61G SECTM1 SEL1L3 SELENOF SELENON SELL SEM1 SEMA4C SEMA4G SEMA6B SEPSECS SEPTIN10 SEPTIN3 SEPTIN9 SERBP1 SERINC2 SERP2 SERPINA1 SERPINA3 SERPINA5 SERPINB1 SERPINB6 SERPINB8 SERPINE1 SERPINF1 SERPING1 SERPINH1 SERTAD1 SETD9 SF3A3 SFRP2 SFRP4 SFT2D2 SGMS2 SGO1 SGO2 SGSH SGSM1 SH2D4A SH3BGR SH3BGRL3 SH3GLB1 SHANK2 SHC1 SHCBP1 SHD SHFL SHISA5 SHKBP1 SHMT1 SHOX2 SHQ1 SHROOM1 SHROOM3 SIKE1 SIL1 SIMC1 SIPA1L1 SIPA1L2 SIPA1L3 SIRPB2 SKA1 SKAP2 SKI SKP2 SLAMF8 SLC10A3 SLC11A1 SLC12A7 SLC13A3 SLC16A1 SLC16A3 SLC16A4 SLC16A9 SLC19A3 SLC1A4 SLC1A5 SLC1A6 SLC20A1 SLC22A15 SLC25A10 SLC25A13 SLC25A24 SLC25A30 SLC25A37 SLC25A39 SLC25A43 SLC25A45 SLC25A48 SLC26A2 SLC27A3 SLC27A4 SLC2A10 SLC2A4RG SLC2A9 SLC30A7 SLC35A2 SLC35A3 SLC35D1 SLC35D2 SLC35G2 SLC38A6 SLC39A1 SLC43A3 SLC44A3 SLC4A2 SLC4A3 SLC4A7 SLC5A3 SLC5A6 SLC66A1 SLC66A3 SLC6A9 SLC71A1 SLC7A7 SLC8A3 SLC8B1 SLC9A1 SLF1 SLITRK5 SMAGP SMARCAL1 SMC4 SMC5 SMCP SMG5 SMG9 SMIM10 SMIM12 SMIM18 SMIM3 SMO SMOC1 SMPD3 SMS SMURF1 SMYD2 SNAI1 SNAP91 SNAPC2 SNRNP40 SNTB2 SNU13 SNX24 SNX9 SOAT1 SOCS2 SOCS3 SOD2 SOD3 SOX9 SP100 SP110 SP140 SPA17 SPAG1 SPAG4 SPATA17 SPATA33 SPATA6 SPATS2L SPC24 SPHKAP SPI1 SPIN4 SPINT1 SPMIP4 SPN SPOCD1 SPP1 SPPL2A SPRN SPRY1 SPRY2 SQOR SRGAP2 SRPRA SRSF4 SRSF9 SS18 SSBP1 SSBP2 SSC5D SSH3 SSR3 SSTR2 SSTR5 SSU72 ST14 ST8SIA2 ST8SIA4 STAC STAR STARD9 STAT1 STAT2 STAT5A STAU1 STBD1 STEAP3 STIL STIMATE STK3 STK36 STK38 STK40 STMP1 STXBP2 STXBP3 SULF2 SUN1 SUSD2 SVOP SWAP70 SYDE1 SYNGR2 SZRD1 SZT2 TACC3 TAF12 TAGLN2 TANC1 TAPT1 TBC1D1 TBC1D2B TBPL1 TBX19 TCEA3 TCEAL2 TCF19 TCF7 TCIM TCIRG1 TCTN1 TEAD2 TEAD3 TEAD4 TEF TENT5A TENT5B TEP1 TES TEX26 TEX261 TFCP2L1 TFEC TFPI TFRC TGFB2 TGFBR1 TGIF1 THADA THAP4 THBS3 THBS4 THRAP3 TIFA TIGAR TIMCC TIMP1 TIPE1 TK1 TLCD3B TLR2 TLR3 TM4SF1 TM7SF2 TMBIM1 TMCO4 TMED4 TMED5 TMED9 TMEFF2 TMEM100 TMEM106C TMEM107 TMEM121B TMEM140 TMEM147 TMEM151B TMEM156 TMEM165 TMEM179B TMEM185B TMEM209 TMEM214 TMEM217 TMEM220 TMEM230 TMEM234 TMEM237 TMEM243 TMEM248 TMEM255A TMEM255B TMEM35B TMEM39B TMEM50A TMEM53 TMEM59 TMEM60 TMEM64 TMEM67 TMEM69 TMEM71 TMEM87B TMOD2 TMOD3 TMSB10 TMSB4X TMT1B TMTC2 TMUB1 TMX3 TNC TNFAIP6 TNFAIP8 TNFRSF11B TNFRSF12A TNFRSF14 TNFRSF1A TNK2 TNNI2 TNR TOB1 TOE1 TOM1L1 TOMM34 TOP2A TOR4A TOX TP53I13 TP53I3 TP73 TPD52L2 TPM3 TPRA1 TPX2 TRADD TRAF1 TRAF3IP3 TRAF5 TRAM1 TRAM2 TRANK1 TRAPPC1 TRIAP1 TRIM38 TRIM45 TRIM5 TRIM56 TRIM59 TRIM6 TRIP10 TRIP6 TRMT2B TRNAU1AP TROAP TRPM4 TRPM8 TSLIG1 TSPAN7 TSTD1 TTC23 TTC38 TTC7A TTF2 TTK TTYH3 TUB TUBB4B TUBB6 TUBG1 TUBGCP2 TUFT1 TULP3 TWF2 TWIST1 TWSG1 TXLNA TXLNB TXN2 TXNDC12 TXNDC17 TXNL4B TYMP TYMS TYW1 TYW3 U2AF2 UBALD2 UBE2C UBE2F UBE2J2 UBE2S UBE2T UBE2Z UBL4A UBXN1 UBXN11 UCP2 UGCG UGP2 ULK4 UNC45A UNC79 UNC93B1 UNG UPF1 UPK2 UPP1 UPRT UQCC5 UROD UROS USH1C USP1 USP4 USP53 UTP11 UTP20 VAMP5 VANGL1 VASN VASP VAV3 VILL VIM VKORC1 VRK2 VSTM2A VWA1 VWC2 VWC2L WAS WASF2 WASF3 WBP2 WDHD1 WDR1 WDR19 WDR62 WDR77 WDR90 WEE1 WIPI1 WIZ WLS XAF1 XKR7 XKR8 YBX3 YDJC YIPF2 YKT6 ZBTB42 ZBTB7B ZC3HAV1 ZCCHC24 ZCCHC9 ZDHHC1 ZDHHC12 ZDHHC18 ZDHHC22 ZDHHC23 ZFP36L2 ZMPSTE24 ZMYM1 ZMYM6 ZNF101 ZNF180 ZNF217 ZNF230 ZNF28 ZNF32 ZNF347 ZNF367 ZNF383 ZNF394 ZNF416 ZNF436 ZNF443 ZNF45 ZNF468 ZNF474 ZNF497 ZNF525 ZNF530 ZNF552 ZNF568 ZNF571 ZNF582 ZNF593 ZNF599 ZNF611 ZNF613 ZNF662 ZNF684 ZNF69 ZNF691 ZNF701 ZNF736 ZNF761 ZNF765 ZNF776 ZNF808 ZNF816 ZNF83 ZNF837 ZNF845 ZNF850 ZSCAN22 ZSCAN5A ZWILCH ZYX

Column: elife-101619-supp1.xlsx-Table_B-Unnamed_6
Genes (785): AAMP AATF ABAT ABCB6 ABCC1 ABCC5 ABCF3 ACIN1 ACKR1 ACOT7 ACOT8 ACP1 ACTR5 ACYP1 ADAM9 ADAMTS5 ADCK1 ADGRG3 ADH4 ADISSP ADPRS ADRA2B AGA AGFG1 AGPS AGTRAP AHSA1 ALG3 AMD1 ANAPC1 ANAPC13 ANAPC15 ANGPT2 ANKZF1 ANLN ANP32A ANXA10 ANXA5 AP4M1 APEX2 ARF4 ARHGAP39 ARL5B ARL6IP4 ARMC1 ARMC10 ARPC4 ATF1 ATG101 ATG9A ATP13A2 ATP1B3 ATP6V0B ATP6V0D2 ATP6V1E1 AUNIP AUP1 B3GAT3 B4GALT2 B4GALT3 B4GALT5 BAMBI BAZ1A BCL10 BIRC5 BOD1 BRAP BRD8 BRD9 BRI3BP BRK1 BRSK1 BSG BTBD3 BTF3L4 BTNL9 BUB1 BUD13 C14orf119 C1orf122 C1orf52 CA9 CAPG CARS1 CARS2 CBX1 CBX3 CCAR1 CCDC127 CCDC137 CCDC163 CCDC167 CCDC34 CCDC50 CCDC6 CCNB1 CCNF CCNY CCT3 CCT4 CCT7 CD320 CD58 CDC123 CDC20 CDC25C CDC26 CDC42EP2 CDC7 CDCA2 CDCA5 CDCA8 CDK1 CDK16 CDK4 CDKN2C CDT1 CDV3 CEBPZOS CELSR3 CENPA CENPH CENPK CENPL CENPM CEP170 CEP250 CEP55 CES3 CFHR1 CFHR3 CFHR4 CGREF1 CGRRF1 CHAF1B CHEK1 CHMP4A CHORDC1 CKLF CLCN2 CLEC2L CLEC3B CLIC1 CLPTM1L CLTA CMSS1 CNOT11 CNOT6 CNPY2 CNPY4 COA8 COASY COLEC12 COMMD2 COMMD3 COPS7B COPZ1 CORO1C CPS1 CPSF3 CPSF4 CREB3 CRIPT CSE1L CSNK1D CSTB CSTF2 CT83 CTSC CTU2 CYB561D1 CYB5D2 CYB5R3 CYREN DAP3 DBF4 DCAF13 DDOST DDX52 DDX55 DENND5A DENND6B DENR DEPDC1 DHDH DHRS1 DHX34 DHX37 DLGAP4 DLGAP5 DMAP1 DMGDH DNA2 DNASE1L3 DNTTIP1 DNTTIP2 DPH3 DPM1 DR1 DRAM2 DRG1 DTNB DTYMK DUSP12 DUSP23 DYNC1LI1 DYNC2I2 DYNLL1 DYNLT1 E2F2 E2F5 E2F7 E2F8 EBNA1BP2 ECD EDC3 EED EEF1B2 EEF1E1 EFNA4 EFTUD2 EGLN3 EIF1AD EIF1B EIF2B5 EIF2S2 EIF3B EIF3D EIF3M EIF5B EIF6 ELOVL1 ELP6 EMC1 EMC3 EMC8 EME1 ENG ENO1 ERAL1 ERGIC3 ERH ERI3 ESR1 ETF1 ETV4 EWSR1 EXO1 EXOSC9 EXTL2 EXTL3 EZH2 FABP5 FABP7 FAF1 FAIM FAM50A FANCA FANCL FASTKD4 FBL FBXL19 FBXO30 FEZ2 FHL3 FKBP1A FKBP4 FTSJ1 FTSJ3 FUNDC2 G2E3 G6PD GAGE2A GAPDH GAS2L3 GATC GDI2 GEMIN2 GEMIN7 GGA3 GINS1 GLMN GLMP GMPPA GNAI3 GNG5 GNL2 GNPDA1 GOSR2 GPRIN1 GRPEL2 GRSF1 GSK3A GSR GSS GTF2H1 GTF2H3 GTPBP4 GUCY2C GYS2 H2AZ1 HACE1 HCCS HDAC11 HDAC2 HDGF HILPDA HJURP HM13 HMGA1 HMMR HNRNPH1 HNRNPL HOMER3 HOXD9 HRAS HROB HSF1 HSF2 HSP90AA1 HSPA14 ICMT IER3 IER3IP1 IFT172 IFT25 IFT56 IL15RA ILF2 ILKAP IMP4 IMPDH1 IPO13 IPO4 IQCB1 IQCC ITGB1BP1 ITGB3BP ITPA JPT1 KARS1 KATNA1 KCTD2 KDELR3 KDM5C KIAA0930 KIF11 KIF2C KIFC1 KLHL23 KNOP1 KPNA2 KPTN KRABD3 KTI12 LAPTM4B LARS1 LCAT LCMT1 LDAH LEPROTL1 LHFPL2 LLPH LPCAT1 LRCH3 LRR1 LRRC41 LRRC42 LSM10 LTV1 LYPLA2 LYRM4 LYSET MACROH2A1 MAFG MAMSTR MANBAL MAP3K9 MAPK7 MAPKAPK5 MARCKSL1 MBOAT7 MCM3 MCM6 MCM8 MED10 MED15 MED19 MED8 METTL1 METTL18 METTL21A METTL5 METTL6 MEX3C MFN1 MGME1 MICOS10 MID1IP1 MITD1 MIX23 MMD MMP1 MMP10 MPHOSPH6 MPV17 MRGBP MRPL11 MRPL18 MRPL36 MRPL37 MRPL48 MRPL53 MRPS15 MRTO4 MSANTD3 MTCH1 MTHFR MTRF1L MUTYH MXD3 MYCBP MYL6B MYPOP N4BP3 NAA40 NABP2 NADSYN1 NAP1L4 NAT10 NAT9 NBPF1 NCBP2 NCDN NDC1 NDUFAF2 NEIL3 NEK2 NHERF1 NLE1 NME1 NME6 NOP56 NOP58 NPAS2 NPC1 NPM1 NR0B1 NSUN4 NT5C NUF2 NUP155 NUP37 NUP85 OGFRL1 OLA1 P3H1 PA2G4 PAEP PAFAH1B3 PAK1IP1 PARD3 PAXBP1 PCBP2 PCLAF PCNP PDCD6 PDCL3 PDE2A PDRG1 PES1 PET117 PFKFB4 PGM2L1 PHC2 PHF5A PHOSPHO2 PIGF PIGO PIGU PLK1 PLK4 PLOD2 PMF1-BGLAP POLR1G POLR2G POLR2H POLR2L POLR3A POLR3C POLR3F POMGNT1 POP5 PPARGC1A PPHLN1 PPIE PPIH PPIL1 PPM1G PPP1R12C PPP1R14B PPP2CA PPP2R1A PPP2R3A PPP2R5B PRDM15 PRELID1 PRKAG1 PRMT3 PRPF39 PRR13 PRR19 PSENEN PSMA1 PSMA2 PSMA5 PSMA7 PSMB2 PSMC3IP PSMD13 PSMD9 PSMG3 PTCD1 PTDSS2 PTP4A2 PTTG1 PUSL1 QRSL1 RAB10 RAB24 RAB32 RAB42 RAB5IF RAB6A RABGGTB RABIF RAC1 RAD1 RAD54L RAE1 RALA RAMP3 RAN RANBP1 RARS1 RBFA RBM14 RBM17 RBM28 RBM45 RCN2 REXO4 RHNO1 RHOQ RMI2 RMP24 RMP64 RNF145 RNF220 RNF25 RNF8 RPF2 RPIA RPL17 RPL5 RPL7L1 RPL8 RPLP2 RPN2 RPS19BP1 RPS8 RPUSD3 RPUSD4 RRP15 RRP7A RRP8 RTL8A RTN3 RUVBL1 SAC3D1 SAE1 SAMD1 SARS1 SCML2 SEC61A1 SEC61G SELENON SEPHS1 SESTD1 SF3A3 SF3B4 SF3B5 SF3B6 SFPQ SGO1 SGO2 SH3GLB1 SLC10A1 SLC16A3 SLC1A5 SLC22A1 SLC25A19 SLC25A39 SLC29A3 SLC2A2 SLC30A6 SLC35H1 SLC38A12 SLC39A10 SLC41A3 SLC48A1 SLC52A2 SLC61A1 SLC7A11 SLC9D1 SMARCAL1 SMARCD1 SMG5 SMIM12 SMIM14 SMNDC1 SMOX SMS SMYD5 SNRPA SNRPB2 SNRPC SNRPD1 SNU13 SNX7 SOCS2 SORBS2 SPAG5 SPATS2 SPC25 SPDL1 SPINDOC SPP1 SPPL3 SRD5A3 SREK1IP1 SRM SRP68 SRPRB SRSF11 SRSF9 SSB SSR3 SSRP1 ST6GALNAC4 STARD3 STARD3NL STARD4 STARD5 STIP1 STK32C STK39 STMN1 SUPT7L SUV39H2 SVBP TAF11 TAF12 TAF3 TAF4 TALDO1 TARBP2 TARDBP TBC1D30 TBX19 TCOF1 TCP1 TDG TEDC2 THAP2 THOC1 TICRR TIPIN TIPRL TJAP1 TLCD1 TM2D1 TMA16 TMC7 TMEM106C TMEM115 TMEM126A TMEM147 TMEM14C TMEM165 TMEM184B TMEM185B TMEM234 TMEM237 TMEM79 TMEM81 TMX2 TNPO1 TOE1 TOMM22 TONSL TOP2A TP53RK TPI1 TPX2 TRAPPC4 TRIM16 TRIM37 TRIP13 TRMT6 TRMT61A TRMU TRNAU1AP TSEN54 TSLIG1 TSSC4 TTLL1 TTYH3 TUBA1C TUBG1 TXNDC12 TXNL1 TXNL4A TYW3 U2SURP UBE2E1 UBE2F UBE2J2 UBE2L3 UBE2S UBE2Z UBXN11 UBXN2A UCK2 UIMC1 UPB1 UPF3B UQCC3 UQCRH UROD USB1 USP21 USP27X USP39 USP48 UTP11 VCF2 VMA12 VOPP1 VPS26A VPS33A VPS45 VPS72 WDR4 WDR43 WDR45B WDR53 XPO5 XPOT XRCC5 XRN2 YARS1 YBX1 YEATS2 YIF1A YIF1B YIPF5 YKT6 YRDC YWHAB YWHAH ZBTB40 ZC2HC1A ZCRB1 ZDHHC18 ZFP41 ZFTRAF1 ZNF133 ZNF207 ZNF408 ZNF576 ZNF580 ZNF691 ZRANB2 ZWINT

Column: elife-101619-supp1.xlsx-Table_B-Unnamed_7
Genes (317): ABAT ACTR2 ADA ADA2 ADGRD1 ADM AHSA1 ALDOA ALG3 ANGPTL4 ANKRD65 ANLN AP2M1 ARHGAP11A ARHGAP15 ARHGEF39 ARHGEF6 ATF7IP2 ATP2B1 ATP8B3 AVEN B4GALT1 BEX4 BIRC5 BMAL2 BOP1 BRCA2 BTK BTN2A2 BUB1 BUB1B BUB3 C18orf54 C1GALT1 C1QTNF6 CACNA2D2 CBX3 CCDC90B CCNA2 CCNB1 CCR2 CCT7 CD1D CD200R1 CDC25C CDCA2 CDCA3 CDH26 CDK1 CDKN3 CEACAM21 CENPE CENPK CENPM CENPU CIDEC CISD2 CKAP2L CKAP4 CKS1B CLEC10A CMAS CTF1 CTSV DDIT4 DEPDC1 DEPDC1B DERA DHRSX DIAPH3 DKK1 DLGAP5 DNAJC9 DNASE1L3 DSC2 DSG2 DTYMK DYNLL1 E2F7 ECT2 EGLN3 EIF3M EIF4G1 EIF5A EMC6 ENPP1 ERO1A ESPL1 ESYT3 EXO1 EXT1 F2 FADD FAM111B FANCL FASTKD4 FBXO45 FKBP4 FLI1 FOSL1 FOXM1 FUCA2 FUT4 FXR1 GAB3 GALNT2 GEN1 GGT6 GHRL GIMAP7 GIMAP8 GJB2 GJB3 GLRX2 GNG7 GNPNAT1 GPD1L GPRIN1 GTF3C6 GTPBP8 GTSE1 H2AX H2AZ1 HDGF HELLS HERPUD1 HJURP HLA-DMB HLA-DPB1 HLA-DQA1 HMMR HNRNPL HROB IER5L IGFALS IL16 IL1R2 INCENP INPP5J INTS13 IRF8 IRX5 KCNF1 KCNJ14 KIF11 KIF14 KIF18A KIF18B KIF20A KIF20B KIF23 KIF4A KNL1 KNSTRN KPNA2 KREMEN2 KRT16 LDHA LDLRAD3 LILRA4 LLPH LMNB2 LRFN4 LRIG1 LRRC66 LYPD3 MAD2L1 MAL MCM5 MDFI MEAK7 MRPL13 MRPS24 MTFR2 MYLIP MYO19 MZT1 NBDY NBN NCAPG NEIL3 NEK2 NPAS2 NR0B2 NUF2 NUP62CL NUSAP1 OIP5 OSGIN2 OSTC P2RY13 PAFAH1B2 PCLAF PDE6B PERP PFKP PIK3CD PIMREG PKMYT1 PKP2 PLAUR PLD4 PLEKHB1 PLK1 PLK4 PNPLA7 POC1A POLD2 PPIA PPM1G PPM1M PPP1R13L PPP1R3G PPP2R1A PRC1 PRKCB PSMA2 PSMB7 PSMC6 PSMD11 PSME3 PTGES3 PTPRH PVR PXMP4 R3HDM1 RACGAP1 RAD23A RANGAP1 RBM15 RBP5 RCN1 RHOV RNF217 RPE RRM2 RUMY1 RUMY2 RUVBL2 RXYLT1 S100A10 S100A16 SACK1D SASS6 SCNN1B SEC61G SEMA4B SERPINB5 SFTPB SGO1 SGO2 SHC1 SHCBP1 SKA3 SLAMF1 SLC16A3 SLC22A23 SLC2A1 SLC38A1 SLC3A2 SLC44A1 SLC47A1 SNAI3 SNRPA SP6 SPAG5 SPECC1 SPOCK1 SPRR1B SSBP1 ST3GAL4 STAP1 STEAP1 STEAP2 STK33 STRIP2 STYX TACC3 TASL TBC1D31 TBK1 TEDC2 TESK2 TESMIN TESPA1 TFAP2A TK1 TLE1 TMA16 TMEM125 TMEM273 TMEM50B TMX1 TNFSF11 TNS4 TPX2 TTK TUBA1B TWF1 TYMS UBALD2 UCK2 UFD1 VANGL1 VDAC1 VGF WDFY4 WDHD1 YARS2 YWHAG YWHAZ ZC3H12D ZNF101 ZNF367 ZNF540 ZNF77 ZWINT

Column: elife-101619-supp1.xlsx-Table_B-Unnamed_8
Genes (124): ACTA2 ADAMTS17 ADGRD1 ALDH7A1 ANXA11 AOC1 AOC3 APBB2 ASF1B ATP5MG B3GNT7 BMP5 BRD3OS C11orf96 CAVIN3 CCDC51 CCL2 CD14 CD151 CDK5 CDKL2 CHEK2 CHMP4C CIART CLDN5 CRACR2B DNAAF1 DSC3 DTNB DUSP22 ELMO3 ESCO2 F10 FAM120C FCN3 FEZF1 FGA FGG FLT4 FNDC3A FNTB FRA10AC1 FSTL3 FUNDC1 GALNT2 GGTLC1 GLYATL2 HOGA1 HSPB7 HTR2B IFT57 IL11 ISM2 ITGA3 ITGB6 JPH1 KBTBD7 KRR1 LDAH LGI2 LIPK LONRF3 LRCH1 MACROD2 MAMSTR MBNL2 MME MMP28 MORN4 MSR1 MYADM NEK6 NHS NOL12 NPIPA5 NT5E PAPPA PARVA PCDH1 PCDHGA12 PCYOX1L PDLIM3 PKIG PKNOX2 PLAAT1 PON2 PPBP PRXL2C PTPRU PTX3 PYGB RGS3 RIPOR1 RNF8 RPSA2 SACK1D SEMA3B SERPIND1 SERPINE1 SGCA SLC9A9 SMAD7 SMCP SNAI1 SNX29 SOD3 ST6GALNAC4 STOX1 STX3 TCF21 TENT5A TIMM8B TMC4 TMEM217 TMEM231 TMEM92 TNFRSF10B TNFRSF8 TRAPPC13 VAV2 WDR83OS WFS1 WWP2 ZNF589

Column: elife-101619-supp1.xlsx-Table_B-Unnamed_9
Genes (198): AADAC AAK1 ACAD10 ACOT13 ACY3 AFDN AGAP1 AHDC1 AHNAK ALOX5AP AMMECR1 ANKRD13A ANKS6 AP1S2 ARHGEF17 ARHGEF26 ARRDC2 ARRDC3 ATP11A ATP1A3 ATP6V1B2 BATF2 BHLHE40 BICRA BLOC1S1 CAAP1 CAB39L CACNB1 CCNH CD38 CD3G CDK19 CHKA CHRAC1 CIMIP2B CIZ1 CKAP2 CLDN4 CLEC5A CST4 CUX1 CWC15 CXCL11 CXCL13 DAGLB DCTN1 DHRS9 DPY30 EBPL ECE1 EGFL6 ELK3 EML2 EMP1 EPB41L1 EPB41L2 EPS8 ERBB2 ETV7 EXOC6B FAM120B FBXL20 FCGBP FOXJ2 FOXO1 FRMD8 FXYD5 GALNT10 GLIS2 GMPR GPHRB GPR37 GRAMD4 GRK2 GSTZ1 GTF2F2 HCFC2 HIF1AN HLA-DOB HMCN2 HMGN5 HPDL IDUA ISG20 ITPKC JADE2 JUNB KAT7 KCNT1 KCTD11 KDM2A KIZ KLHL14 LAMTOR5 LATS2 LNPEP LOXL4 LPIN3 LTV1 MAGOHB MANF MAPKBP1 MEOX2 MIDEAS MIOS MITF MMP17 MRS2 MTCL2 MYO18A NDRG3 NDST1 NFIL3 NOL7 NR2F1 NTN5 NUMB NUMBL PABPC3 PC PCNX3 PDE4A PDP1 PEX3 PFDN6 PGAP3 PI3 PKP3 PLEKHN1 PLPPR3 PLXNA1 PLXNB2 PNPLA7 PPL PSMG2 PYGB RAB42 RB1 RHPN2 RIPK4 RPS6KA1 RPS6KA2 RUNX1 SASH1 SBF1 SBNO2 SCN4B SCNN1A SELENOH SELL SLAMF7 SLC22A3 SLC25A30 SMIM10 SMIM10L1 SNRPD1 SORCS2 SPOCK2 SRFBP1 SSBP2 SSH3 ST6GALNAC6 STAC2 STARD13 SUGT1 SYDE1 TAX1BP3 TBC1D22A TBC1D7 TBP TENT2 TEX261 TIMM8B TIPE3 TMEM127 TMEM14B TMEM181 TMEM67 TMOD2 TOM1L2 TPCN2 TPT1 TRABD TRMT112 TRPM2 TRPV4 TSC22D1 USP35 UTP14C VPS36 WNK1 WNT9A WTAP ZFP36L1 ZFYVE28 ZNF337 ZNF429 ZSCAN16
